Source: Rummagene, which extracts columns of genes from supplementary tables. Genes are given as human symbols even where the study used another organism, and not in the table's order.

Genes (14): ACLY ACO1 ADH4 ALDOA ATP6V0D2 GAPDH LDHA MDH2 NAT1 NDUFB3 NDUFB6 NDUFS7 SDHA TPI1
Column: 13148_2025_Article_1882.nxml-Table_1-Gene

Genes (70): AARD ADTRP AQP7 ATP2B4 BDKRB2 BNIPL CASTOR2 CATSPERQ CCN6 CD79A CELF4 CLDN23 CLEC5A CPA4 CTSO DNAAF3 DNAAF4 DRD2 EGR4 EPOP ERLN EXOSC7 FDX2 FRMPD4 GLRA2 GNG4 H2AC4 H4C2 HPGDS INAFM2 IZUMO4 KITLG LOXL2 MARCHF9 MEX3A NACA2 NAT1 NR5A2 NTRK3 PCDH20 PDE5A PDF POLN PORCN PRKDC PRSS2 PSD PTPRC RIC3 RNASEL RPS6KA6 RUBCNL SELENOP SETD6 SLC25A34 SMIM32 SPIB SRD5A2 TCF24 TMEM200B TSPO2 TUBB3 ULK4 USP27X WDFY4 XKR5 ZNF229 ZNF280B ZNF850 ZNF878
Column: 13148_2025_1882_MOESM2_ESM.xls-Sheet1-70_DEGs_common_in_TCGA-READ_TCGA-COAD_and_in-house_CRC

Genes (1457): AACS AAGAB ABCB11 ABCB8 ABHD3 ABL2 ACAP3 ACE2 ACER3 ACLY ACO1 ACOX3 ACP4 ACTC1 ACTG2 ACTN1 ADAM19 ADAM32 ADAM9 ADAMTS13 ADAMTS17 ADAMTS6 ADCY7 ADD3 ADGRA2 ADGRD1 ADGRF5 ADGRL4 ADH4 ADIPOR1 ADO AFMID AGAP3 AGPAT4 AGR2 AGT AIMP2 AKAP9 AKIP1 AKNAD1 AKR1B1 AKR1C2 AKR7A2 AKT2 ALDOA ALOX5AP ALPK2 ALS2CL AMBP ANAPC11 ANAPC15 ANAPC4 ANGPTL8 ANKIB1 ANKRD30B ANKRD31 ANKRD61 ANO5 ANXA4 APBA1 APBA3 APCDD1L APOBEC3D APPL2 AQP3 ARFGEF2 ARFRP1 ARHGAP33 ARHGAP45 ARHGEF1 ARHGEF10L ARHGEF33 ARHGEF5 ARID3C ARL17A ARL5B ARMC8 ARMCX1 ARNT2 ARPC5 ARRDC4 ARSF ARSI ASB13 ASB16 ASGR1 ASIC5 ASPDH ASTN1 ATAT1 ATF3 ATG101 ATG4A ATG4C ATOSA ATP23 ATP2A3 ATP5MG ATP5MJ ATP6V0D2 ATP6V0E2 ATP6V1E1 ATP6V1G2 ATRX ATXN3 AUP1 AZIN2 B4GALT2 BAIAP2L2 BAP1 BATF2 BBS12 BCL9 BEND4 BET1 BHLHA15 BLACAT1 BLOC1S1 BLOC1S6 BMERB1 BMP3 BOLA3 BOLL BORCS7 BRD4 BRD9 BRI3 BRINP1 BTBD8 BUD23 C10orf67 C11orf86 C12orf75 C14orf119 C17orf67 C18orf54 C19orf38 C1QBP C1orf159 C1orf216 C1orf53 C2 C2CD3 C2orf42 C3orf18 C3orf70 C7orf25 C8orf88 C9orf78 CA9 CACNA1G CAD CADPS2 CALB2 CALCA CALM1 CALN1 CAMK4 CAMSAP1 CAMTA2 CAND2 CAPG CAPN12 CAPS2 CARM1 CATSPERT CAVIN3 CAVIN4 CBFA2T2 CBLB CBX6 CCDC116 CCDC175 CCDC197 CCDC200 CCDC42 CCDC7 CCDC74A CCDC8 CCDC85C CCDC88B CCL26 CCL4L2 CCNB1 CCNB1IP1 CCND3 CCNG2 CCNH CCNL2 CCNP CCNT2 CCT7 CD14 CD177 CD180 CD200R1 CD28 CD58 CD63 CD68 CD81 CD8B CDC42BPG CDC42EP1 CDC42EP3 CDC42SE1 CDC42SE2 CDH11 CDH7 CDK20 CDK2AP2 CDK5 CDK5R1 CDK5R2 CDK8 CDKL5 CDKN1C CDPF1 CDSN CELF1 CENPT CEP63 CERS2 CERS4 CES4A CFAP144 CFAP161 CFAP221 CFAP91 CFAP95 CFLAR CHCHD4 CHCHD7 CHD2 CHD8 CHLSN CHMP2B CHMP5 CHRAC1 CHRNB2 CHST13 CHSY3 CHUK CIAO2A CIMAP1D CISD1 CITED1 CKMT1B CLCF1 CLDN15 CLDN18 CLDN19 CLDND1 CLEC12B CLEC18C CLEC19A CLIP1 CLMB CLPP CLPSL2 CLTC CMPK2 CMTM4 CNDP2 CNOT6 CNOT7 CNTFR CNTN6 CNTROB COA8 COCH COL10A1 COL12A1 COL1A1 COPS6 COPS7A COPS8 COQ7 CORO7 COX18 COX7C CPSF3 CRACDL CRACR2A CRB1 CREB3L4 CREBL2 CRHBP CRTC1 CSNK1A1L CSPG5 CST4 CTH CTRC CTSV CTTN CXCL16 CXCR4 CXorf38 CXorf58 CYB5R4 CYBA CYGB CYP2D7 CYP46A1 CYP4F2 CYRIA CYTH1 DCAF1 DCLRE1B DCUN1D2 DCXR DDB1 DDN DDX17 DDX4 DDX41 DEDD DENND4C DENND6A DEPDC7 DES DFFB DGCR8 DGKB DGKE DGKK DGKZ DHRS4 DHRS4L2 DHRS7B DIAPH1 DIAPH2 DIO1 DIRAS3 DLG2 DLX2 DMBT1 DMD DMGDH DMKN DMP1 DMXL2 DNAAF4 DNAH12 DNAJB1 DNAJC22 DNLZ DNM1 DNM1L DOCK7 DOLPP1 DPH6 DPP7 DPY19L1 DPY30 DRAP1 DRC11L DTL DUSP29 DYNC2H1 DYRK4 E2F5 EBF2 EBPL ECHDC3 ECPAS ECSIT EDAR EDDM13 EEF1AKMT3 EEF2 EFCAB10 EFCAB13 EGR1 EGR2 EGR3 EHMT1 EIF2B4 EIF2S1 EIF3G EIF4A2 EIF4B ELAPOR1 ELMO2 ELOA ELOVL3 ELP6 EMC10 EMC4 EMILIN1 EMP2 EMX1 ENKUR ENSA EPHB6 EPHX1 EPO ERC1 ERCC1 ERCC6L ERH ERLIN1 ERMAP ERMARD ERVH48-1 ESRP2 ETV4 EYS F2 F2RL3 FAM110D FAM131A FAM13A FAM149A FAM168A FAM168B FAM171B FAM186A FAM209B FAM229A FAM50B FARS2 FASTKD1 FAXDC2 FBLN2 FBLN7 FBXL3 FBXO15 FBXO32 FBXO38 FBXW11 FCGR2A FCRL6 FCRLA FDFT1 FDX1 FDXACB1 FEM1C FERMT3 FEZ1 FFAR3 FGF1 FHIP2B FIZ1 FKBP1A FKBP8 FKBPL FLAD1 FLG FLT3 FMNL1 FNDC7 FOXD3 FOXO6 FOXR1 FPGT-TNNI3K FRYL FSBP FTCDNL1 FUT6 FXR2 FYCO1 FYRD1 GABBR2 GABRB2 GALM GALNT3 GALNT4 GALR2 GAN GAREM1 GARIN1A GART GATA3 GBE1 GDAP1L1 GDPD1 GET3 GFOD2 GFPT2 GFY GIT1 GJD4 GK3 GLIS1 GLO1 GLRX GMCL1 GMCL2 GMDS GMFB GMPPA GNA11 GNAI1 GNB1 GNB4 GNG3 GOLGA8B GOLGA8O GOLGA8S GOLGA8T GOPC GPAA1 GPAM GPATCH11 GPHRA GPR107 GPR137 GPR142 GPR17 GPR180 GPR35 GPR45 GPR55 GPR75 GPR82 GPSM3 GPX4 GRB14 GREB1 GRIK4 GRIP1 GRK4 GRM1 GRWD1 GSDMC GSK3B GSTA4 GSTK1 GSTP1 GTF2H3 GTF3C2 GTSE1 GTSF1L GUK1 GULP1 GYPC H2AC17 H2AC19 H2AC4 H2AJ H3C13 H6PD HABP4 HAS1 HCCS HDAC7 HEMGN HEMK2 HEPHL1 HERC1 HES7 HEXA HFE HFM1 HID1 HJURP HLA-DRB1 HMGA2 HMGB2 HNF1A HNRNPA1 HOMER3 HOXA13 HOXB6 HOXD11 HP HSF2 HTR7 HTRA3 HVCN1 HYAL4 ID2 IFNLR1 IFT172 IFT43 IGBP1 IGF2BP1 IGLON5 IGSF11 IGSF23 IGSF3 IHH IKBKG IL20 IL23A ILK ILKAP INCA1 INO80 INO80B INPP5A INPPL1 INTS11 INTS14 IPO5 IQCB1 IQCJ-SCHIP1 IQGAP3 IQSEC2 IRF2BPL IRF4 IRGM IRS4 IRX3 ISCA1 ITCH ITGA3 ITGA4 ITGA9 ITGAD ITGAV ITGAX ITGB6 ITGB8 ITGBL1 ITPKA ITPR2 ITPR3 ITPRIPL1 JMJD1C JPH4 KANSL1L KATNB1 KCND3 KCNG2 KCNJ15 KCNN3 KCNQ3 KCNS2 KCTD7 KDM1A KEAP1 KIDINS220 KIF12 KIF16B KIF21B KIF22 KIF23 KLC3 KLHL15 KLHL20 KLHL23 KRT34 KRT35 KRT37 KRT5 LAMTOR2 LARP6 LARP7 LBR LCA5 LCE3C LCK LCLAT1 LCP1 LCT LDHA LDOC1 LEMD3 LEO1 LGALS1 LGALS8 LGMN LGR5 LGR6 LGSN LHX9 LIG3 LILRA6 LIMA1 LIMD1 LIPT2 LNX1 LPA LPAR3 LPAR6 LPCAT4 LPXN LRFN1 LRIF1 LRP2BP LRP5 LRRC10 LRRC14 LRRC19 LRRC28 LRRC56 LRRC59 LRRC74B LRRC8E LRRC9 LRRD1 LRRN1 LRRN2 LSM4 LTBP2 LUC7L3 LYG1 LZTS3 MAD2L2 MAGEA3 MAGEB17 MAJIN MALRD1 MAN2A1 MAN2C1 MANBAL MAP1B MAP1LC3A MAP3K19 MAP4 MAPK10 MAPK12 MAPK1IP1L MAPK6 MAPK8 MAPK9 MAPKAP1 MAPKAPK2 MAPKAPK3 MARK2 MARS1 MATCAP2 MCCC2 MCM4 MCMDC2 MDH2 MEA1 MEAK7 MECOM MED12 MED15 MED18 MED20 MED25 MEDAG MEF2D MEIOC METRNL METTL13 METTL3 METTL9 MFAP3L MFSD1 MGAM2 MIB2 MICAL3 MID1 MIDN MISFA MISP MIX23 MKLN1 MKNK2 MKRN2OS MMGT1 MMP1 MN1 MORF4L2 MOSPD1 MOSPD2 MOV10L1 MPZL1 MREG MRFAP1 MRFAP1L2 MRGBP MRM3 MRO MRPL24 MRPL37 MRPL52 MRPS14 MRPS31 MRPS34 MSR1 MT-CO3 MT-CYB MT-ND1 MTMR8 MTPAP MTUS2 MUC5AC MVB12A MYEF2 MYL6B MYO18A MYO1B MYO5C MYO9A MYRF MZT1 MZT2B N4BP2 NADK2 NASP NAT1 NAT2 NBPF14 NBPF26 NCK1 NDRG3 NDUFA8 NDUFAF2 NDUFB11 NDUFB3 NDUFB6 NDUFC2 NDUFS7 NECTIN3 NEDD1 NEIL1 NEK3 NEK8 NELFB NELL2 NET1 NEU3 NEURL2 NEURL3 NFATC3 NFKBIB NHEJ1 NHLRC1 NHSL3 NIPAL1 NIT1 NKX2-8 NKX3-1 NKX3-2 NMB NOD1 NOL8 NOL9 NOS3 NOTCH1 NOX3 NPAS1 NPAT NPBWR1 NPFFR2 NPIPB2 NPIPB8 NPIPB9 NPR3 NQO2 NR2F6 NRARP NRF1 NRN1 NRSN2 NRXN2 NSG1 NSMCE4A NT5E NT5M NTN3 NTRK2 NUDT13 NUDT2 NUMB NWD1 NYAP2 OCA2 OLA1 OLFML2B ONECUT3 OR10A2 OR10G2 OR2AG1 OR2AG2 OR4N2 OR52I2 ORAI1 ORC5 OTOG OTUB2 P2RX5 PABPC1 PABPC1L PAH PALB2 PALS1 PALS2 PARD6G PARP12 PARP15 PARP2 PATL2 PAX8 PBXIP1 PCCB PCDH1 PCDHB13 PCDHGA3 PCDHGA6 PCDHGA8 PCDHGC3 PCDHGC4 PCED1A PCED1B PCOLCE PCP4L1 PCSK1 PDCD1 PDIA6 PDZD8 PECR PELP1 PES1 PEX11B PEX11G PGBD5 PGCKA1 PHB1 PHYHD1 PIANP PIAS2 PIGA PIGO PIK3C2G PIK3CA PITPNM3 PJA2 PKD2 PKP3 PLA2G2C PLCD3 PLCL2 PLD1 PLEC PLEKHA6 PLEKHG1 PLEKHG5 PLEKHM3 PLK3 PLLP PLOD3 PLP1 PLPP1 PLPP5 PLPPR1 PLTP PLXNC1 PNISR PNPLA1 POC5 POLQ POLR1H POLR2H POLR2J3 POMZP3 POP4 PORCN POU5F1B PPEF2 PPFIA1 PPFIA3 PPFIBP1 PPIF PPIG PPP1R14D PPP1R42 PPP1R7 PPP1R9A PPP2CA PPP2R2D PPP2R5A PPWD1 PRB3 PRICKLE2 PRKAG2 PRKAR1A PRKD1 PROSER3 PROZ PRPF40B PRPS1 PRR16 PRR23E PRSS2 PSG4 PSMA3 PSMB6 PSMC3 PSMC5 PSMD5 PSME2 PSMG3 PTBP2 PTCD2 PTCD3 PTCH2 PTCHD4 PTGER2 PTGES2 PTGES3L PTGS2 PTHLH PTPN1 PTPN21 PTPN3 PTPRB PTPRC PTPRE PTPRH PTPRM PTTG1IP PURB PURG RAB28 RAB2A RAB42 RABGEF1 RAD23A RAD54L RAE1 RALGAPB RAMP1 RAN RARRES2 RASA1 RASGEF1A RBM10 RBM14 RBM4B RBMX RCAN1 RDH11 RDM1 RECQL REELD1 RELL2 RETNLB RFC1 RFC3 RFFL RFPL4AL1 RGL3 RGPD2 RGPD5 RGPD6 RGS9BP RHOD RHOV RIMKLB RIN3 RIPOR1 RITA1 RMC1 RMP64 RND3 RNF123 RNF141 RNF217 RNF224 RNF24 RNF32 RNF4 RNLS ROBO2 ROCK1 ROPN1L RPAP1 RPL21 RPL3 RPL32 RPL35A RPP21 RPP25 RPS6 RRAGA RRAGD RRH RRP7A RSBN1 RSKR RSPH3 RSPH4A RTCA RTL4 RTN4R RUNX1 RUSC2 RUVBL1 RWDD2B RXFP3 S100A16 S100A4 SAA1 SACS SAE1 SART1 SATB1 SBNO2 SBSPON SCML4 SCN9A SCNN1D SCOC SDAD1 SDF2L1 SDHA SEC14L4 SEC61A2 SECISBP2 SECTM1 SELENOF SEMA3B SEMA4G SEMA6B SEPTIN14 SERBP1 SERF1B SERPINE1 SETD3 SFRP4 SFTPD SFXN2 SGCD SGMS2 SGPP1 SH3BP1 SH3GLB2 SHISAL1 SIKE1 SIMC1 SKIL SLAMF1 SLC14A2 SLC16A11 SLC16A2 SLC16A7 SLC22A3 SLC23A2 SLC24A4 SLC25A25 SLC25A32 SLC25A33 SLC26A4 SLC26A9 SLC29A2 SLC30A3 SLC35A1 SLC35D1 SLC35E4 SLC35F4 SLC35G6 SLC36A2 SLC37A2 SLC43A2 SLC49A4 SLC5A12 SLC60A2 SLC6A1 SLC6A13 SLC6A16 SLC7A7 SLC8B1 SLCO1A2 SLCO4C1 SLX9 SMAD1 SMAD2 SMC2 SMIM11 SMIM44 SMLR1 SMOC1 SMOX SMPDL3B SMYD2 SNAPC5 SNRK SNRNP40 SNRPB SNTB2 SOBP SOFU1 SOX2 SOX5 SP9 SPANXN1 SPARCL1 SPART SPATA18 SPATA20 SPATS2 SPDEF SPDL1 SPDYA SPDYE17 SPINDOC SPMIP5 SPMIP8 SPON2 SPRYD7 SPTLC3 SRM SRRM2 SSR4 ST14 ST6GALNAC3 STAB1 STAC STARD3NL STC2 STEAP1 STK25 STX12 STX6 STYK1 SUCLG2 SULT1C3 SUPT16H SURF6 SUV39H2 SVOPL SWSAP1 SYNRG SYS1 TAC4 TAF10 TAF6L TANC1 TARS1 TAS2R20 TAS2R38 TATDN1 TBC1D10C TBC1D32 TBC1D3I TBC1D4 TBCEL TBL1XR1 TCEA2 TCEAL3 TDP1 TDRKH TECPR1 TENM4 TENT4A TERB1 TEX35 TEX9 TFAP2B TFF3 TFR2 THBS4 THPO TICRR TIGD6 TIMM8B TINAGL1 TJAP1 TLE2 TLE3 TLNRD1 TLR5 TLR6 TLR8 TMEM106C TMEM109 TMEM115 TMEM121 TMEM130 TMEM143 TMEM147 TMEM177 TMEM186 TMEM204 TMEM215 TMEM218 TMEM236 TMEM237 TMEM31 TMEM42 TMEM59 TMEM86A TMEM97 TMLHE TMPRSS11E TMPRSS11F TMPRSS15 TMSB10 TMSB15B TMX3 TNFRSF10A TNFRSF18 TNFSF11 TNNC2 TNNI1 TNPO3 TOLLIP TOP3B TP53BP2 TP53INP1 TPD52L2 TPI1 TRABD2B TRAF3IP2 TRAPPC2B TRAPPC8 TREML4 TRIB2 TRIM29 TRIM41 TRIM5 TRIM6 TRIM71 TRMT112 TRPC4 TRPC5 TRPC5OS TRPS1 TSHB TSPAN14 TTC39B TTC7A TTLL4 TTLL7 TTLL8 TUBA1C TUBA3D TUBA3E TVP23A TVP23C-CDRT4 TXK TXNDC5 TYR UAP1L1 UBAP1L UBB UBE2G1 UBE2S UBE2V2 UBE3D UBN1 UBQLN2 UBXN10 UBXN6 UHMK1 ULBP2 ULK3 UNC13B UNC93A UPF2 UQCRC1 UQCRC2 USH2A USP1 USP12 USP7 UTP18 VAC14 VAMP4 VEPH1 VIPR2 VPS11 VPS13B VPS37C VPS39 VTN VWA8 WAPL WDCP WDFY1 WDR35 WDR4 WDR44 WDR76 WDR90 WDR91 WEE2 WIF1 WIPF3 WIPI2 XIRP1 XKR4 XKR6 XNDC1N YAF2 YJU2B YME1L1 YOD1 ZBED6 ZBTB11 ZBTB20 ZBTB43 ZBTB49 ZBTB7B ZCCHC10 ZDHHC3 ZFP3 ZFP30 ZFP36 ZFPL1 ZFYVE19 ZHX1-C8orf76 ZIC5 ZMPSTE24 ZNF114 ZNF132 ZNF133 ZNF154 ZNF20 ZNF214 ZNF217 ZNF236 ZNF25 ZNF260 ZNF32 ZNF334 ZNF354B ZNF358 ZNF367 ZNF384 ZNF418 ZNF433 ZNF443 ZNF461 ZNF471 ZNF479 ZNF518B ZNF528 ZNF530 ZNF550 ZNF559 ZNF577 ZNF587B ZNF623 ZNF669 ZNF687 ZNF701 ZNF705A ZNF707 ZNF714 ZNF716 ZNF721 ZNF736 ZNF772 ZNF83 ZNF839 ZNF84 ZNF843 ZNF844 ZNF845 ZNF860 ZNRF1 ZPR1 ZSCAN2 ZSCAN32 ZSWIM4 ZSWIM7 ZXDA
Column: 13148_2025_1882_MOESM3_ESM.xls-Sheet1-1756_common_genes

Paper: PMC12053866
